Gene lists read by software from the paper's tables and supplementary files (Rummagene). Names were converted to human gene symbols, whatever the organism studied; row order is not kept.

Genes (22): ARL5A CAPG CCL5 CD3G FGL2 GIMAP7 ID2 IL10 IZUMO1R KLRG1 LAG3 LY6S NKG7 PGLYRP1 RILPL2 S100A11 S100A4 S100A6 SAMSN1 SRGN TNFRSF18 TNFRSF4
Column: v319.xml-Table_1-Cluster

Genes (22): BCL2 FOXP1 KLF2 RPL12 RPL21 RPL35 RPL35A RPL5 RPL8 RPS16 RPS18 RPS19 RPS20 RPS24 RPS27 RPS28 RPS29 RPS4X RPS7 RPS8 SATB1 SELL
Column: v319.xml-Table_1-Unnamed_2

Genes (24): ASS1 ATP1B3 CRIP1 EMB EMP3 ITGB1 ITGB7 KLF2 LGALS1 LGALS3 LSP1 PRR13 PYCARD S100A10 S100A11 S100A4 S100A6 S1PR4 SH2D1A TAGLN2 TKT TMSB4X TSPO VIM
Column: v319.xml-Table_1-Unnamed_3

Genes (19): AHNAK ANKRD11 ATRX CCDC88C CCNL1 CHD3 CLK1 KMT2A LARS2 LRBA MACF1 MYCBP2 NEB RNF213 SAMD9L SLC38A2 TNFAIP3 VPS54 WNK1
Column: v319.xml-Table_1-Unnamed_4

Genes (21): ASAP1 CD81 CD83 CST7 EPHX1 EVL HIVEP3 ID3 IZUMO1R NT5E POU2F2 RGS10 SH2D1A SMAP1 SMPDL3A TBC1D4 TCF7 TESPA1 TIAM1 TOX YBX3
Column: v319.xml-Table_1-Unnamed_5

Genes (19): ALDOA BST2 CXCL10 GZMB IFIT1 IFIT3 IFITM3 IRF7 ISG15 ISG20 LGALS3BP LY6S PLAC8 RSAD2 RTP4 SLFN5 TNFRSF9 USP18 ZBP1
Column: v319.xml-Table_1-Unnamed_6

Genes (24): BIRC5 CCNB2 CDCA8 CENPF DUT H1-5 H2AC4 H2AC8 H2AZ1 H2AZ2 H4C4 HMGB2 HMGN2 LMNB1 MKI67 PCLAF PTMA RAN SELENOH STMN1 TOP2A TUBA1B TUBB UBE2C
Column: v319.xml-Table_1-Unnamed_7

Genes (25): ATP5MC1 C1QBP CYCS DDX21 EIF4A1 EIF5A FBL GNL3 HSP90AA1 HSPD1 HSPE1 IRF8 MIF NHP2 NME1 NOP58 NPM1 NUCLEOLIN PA2G4 PPP1R14B PSME2 RAN RANBP1 TNFRSF4 TNFRSF9
Column: v319.xml-Table_1-Unnamed_8

Paper: PMC10922517
